Paper: PMC8447936
Source: Rummagene, which extracts columns of genes from supplementary tables. Genes are given as human symbols even where the study used another organism, and not in the table's order.

Column: fimmu-12-716504.nxml--Category
Caption: both major TAM populations. An overview of the representative factors can be found in **Table 2**  Selected markers and their regulation within murine (left) and human (right) TAM-MG and TAM-MDMsTAM-MGMicroglia lineageP2RY12SALL1TMEM119Macrophage lineageCD49dAntigen presentationH2-Ab (only mouse)H2-Eb (only mouse)H2-D1 (only mouse)B2MHLA-A (only human)HLA-DR (only human)CD74T cell interactionPD-L1ComplementC3C3AR1C4BC5AR1CytokineCCL3CCL4IL1AIL1BTAM signalingMERTKGAS6Growth factor and ECM organizerCTSBLGALS3SEMA4BSPARCVEGFAReceptorsCD64/FCGR1CD163MARCONR4A2CD206/MRC1P2RX4TREM2OthersMS4A family membersMS4A4CMS4A6CMS4A7S100A family membersS100A16SPP1
Genes (29): B2M C3 C3AR1 C4B C5AR1 CCL3 CCL4 CD163 CD274 CD74 CTSB GAS6 IL1A IL1B LGALS3 MARCO MERTK MS4A7 NR4A2 P2RX4 P2RY12 S100A16 SALL1 SEMA4B SPARC SPP1 TMEM119 TREM2 VEGFA
